Paper: PMC4087325
Gene lists read by software from the paper's tables and supplementary files (Rummagene). Names were converted to human gene symbols, whatever the organism studied; row order is not kept.

Column: fgene-05-00214.nxml--Nearest_gene
Caption: most of the significantly associated SNPs were mapped to Ensemble gene identifiers (in total **1**)  Description of a selection of highly significant SNPs associated with the Obesity IndexNPC2OR4D10CACNA1ESH3GL2CDH20AACSADPGK
Genes (7): AACS, ADPGK, CACNA1E, CDH20, NPC2, OR4D10, SH3GL2
